Paper: PMC8978390
Source: Rummagene, which extracts columns of genes from supplementary tables. Genes are given as human symbols even where the study used another organism, and not in the table's order.

Column: 13048_2022_964_MOESM2_ESM.docx-0-Gene_Name
Caption: A total of 404 candidate targets from the **1**  Additional file 2
Genes (190): ABCG2 ACACA ACHE ACP3 ADRA1A ADRA1B ADRA1D ADRB2 AHR AHSA1 AKR1B1 AKT1 ALOX5 ALOX5AP APP AR BAX BCL2 BCL2L1 BIRC5 CA2 CALCR CASP3 CASP8 CASP9 CAV1 CCL2 CCNA2 CCNB1 CCND1 CD40LG CDK1 CDK2 CDKN1A CDKN2A CHEK1 CHEK2 CHRM1 CHRM2 CHRM3 CHRM4 CHRM5 CHRNA7 CLDN4 COL1A1 COL3A1 CRP CTSD CXCL10 CXCL11 CXCL2 CXCL8 CYP1A1 CYP1A2 CYP1B1 CYP3A4 DCAF5 DIO1 DPP4 DRD1 DRD2 DUOX2 E2F1 E2F2 ECE1 EDN1 EDNRA EGF EGFR EIF6 ELK1 ERBB2 ERBB3 ESR1 ESR2 F10 F2 F3 F7 FASN FOS GABRA1 GABRA2 GJA1 GSK3B GSTM1 GSTM2 GSTP1 HAS2 HIF1A HK2 HMOX1 HSF1 HSP90AB1 HSPA5 HSPB1 HTR3A ICAM1 IFNG IGF2 IGFBP3 IKBKB IL10 IL1A IL1B IL2 IL6 INSR IRF1 ITGB3 JUN MAOB MAPK1 MAPK8 MGAM MMP1 MMP2 MMP3 MMP9 MPO MYC NCF1 NCOA1 NCOA2 NFE2L2 NFKBIA NKX3-1 NOS2 NOS3 NPEPPS NPM1 NQO1 NR1I2 NR1I3 NR3C1 ODC1 OPRD1 OPRM1 PARP1 PARP4 PCOLCE PGR PIK3CG PIM1 PLAT PLAU PON1 POR PPARA PPARD PPARG PPP3CA PRKACA PRKCA PRKCB PRSS1 PSMD3 PTEN PTGER3 PTGS1 PTGS2 PTPN1 RAF1 RASA1 RASSF1 RB1 RELA RUNX1T1 RUNX2 RXRA SCN5A SELE SERPINE1 SLC2A4 SLC6A2 SLPI SOD1 SPP1 STAT1 STAT3 SULT1E1 TGFB1 THBD TNF TOP1 TOP2A TP53 VCAM1 VEGFA XDH

Column: 13048_2022_Article_964.nxml--Gene_Name
Caption: was calculated and analysed using Cytohubba plugin in Cytoscape v3.7.2. As illustrated in Fig. **6**  Protein target informationIL6AKT1VEGFATP53MAPK1TNFJUNEGFCASP3MAPK8
Genes (10): AR DPP4 HSP90AB1 NCOA2 NOS2 PIK3CG PPARG PRKACA PTGS1 PTGS2

Column: 13048_2022_Article_964.nxml--Gene_name
Caption: was calculated and analysed using Cytohubba plugin in Cytoscape v3.7.2. As illustrated in Fig. **6**  Protein target informationIL6AKT1VEGFATP53MAPK1TNFJUNEGFCASP3MAPK8
Genes (10): AKT1 CASP3 EGF IL6 JUN MAPK1 MAPK8 TNF TP53 VEGFA
